Paper: PMC10207749
Source: Rummagene, which extracts columns of genes from supplementary tables. Genes are given as human symbols even where the study used another organism, and not in the table's order.

Column: 13027_2023_507_MOESM2_ESM.xlsx-S1-Table_S1_The_primer_sequences_for_qRT-PCR
Caption: (Takara). The primers used in this experiment were shown in Additional file 2: Table **S1**  Additional file 2: Table S1 The primer sequences for qRT-PCR. Table S2 The activation states of biological pathways in pyroptosis subtypes by GSVA enrichment analysis. Table S3 Functional annotation of the differentially expressed genes between the two pyroptosis subtypes. Table S4 Prognostic analysis of 66 pyroptosis-related genes using a univariate Cox regression analysis. Table S5 The output results of the neural network model. Table S6 Correlation between tumor-infiltrating immune cells and Pyroscore
Genes (7): GAPDH GZMA GZMB GZMH LAG3 NKG7 PRF1

Column: 13027_2023_507_MOESM2_ESM.xlsx-S4-Table_S4_Prognostic_analysis_of_66_subtype-related_genes_using_a_univariate_Cox_regression_analysis
Genes (64): ADAMDEC1 BARX2 C8G CCL4L2 CCL5 CD2 CD247 CD27 CD3D CD3E CD48 CD52 CD7 CD74 CD8A CD96 CORO1A CST7 CTSW CXCL10 CXCL9 CXCR3 CXCR6 F2RL1 FAM25A GBP4 GJB2 GJB6 GZMA GZMB GZMH GZMK HAVCR2 HCST HLA-DMB HLA-DOA HLA-DPA1 HLA-DQA1 HLA-DRA IFNG IL2RB IL2RG ITGAL KLK11 KLK13 LAG3 LCP1 LTB NKG7 PDCD1 PPP1R3C PRF1 PYGL RAC2 RAET1L RASAL3 SIRPG SLA2 SPOCK2 TBC1D10C UBD VCAM1 WAS ZNF683
